Source: Rummagene, which extracts columns of genes from supplementary tables. Genes are given as human symbols even where the study used another organism, and not in the table's order.

Genes (9): GPR3, CCR10, NPBWR1, GPR6, CMKLR2, GPR4, XCR1, CXCR3, NPBWR2
Column: main.nxml--GPR
Caption: were used as the input variables combined together with respect to 09 input combination (**Table 3**)  The input combinations of different extreme learning machine modelsGPR1GPR2GPR3GPR4GPR5GPR6GPR7GPR8GPR9

Paper: PMC10637896
